Paper: PMC5802529
Gene lists read by software from the paper's tables and supplementary files (Rummagene). Names were converted to human gene symbols, whatever the organism studied; row order is not kept.

Column: 41398_2017_41_MOESM1_ESM.docx-4-Gene
Caption: after overnight fasting and processed according to standardized blood collection and processing protocol (see **Supplementary Methods**)  Supplementary Materials
Genes (5): ACTB, GAPDH, NRG1, TBP, UBC
